Gene lists read by software from the paper's tables and supplementary files (Rummagene). Names were converted to human gene symbols, whatever the organism studied; row order is not kept.

Genes (2387): C1QTNF8, APC, ISM2, CD300LF, SPATA16, CCDC144A, ZNF287, AGO1, TSPAN32, VPS35L, BEGAIN, COL7A1, EPHA1, GRK4, LIG4, LRRTM4, CFAP251, DHX9, KCNV1, MICALL2, SIM1, TNS2, ADRM1, C8A, SLC6A20, ZSCAN12, ELOVL1, PSKH1, KNDC1, PLCH1, LEPROT, NOTCH2, CNTNAP2, SLC52A2, LRRC59, MYBPC1, EIF2S2, FRAS1, ROBO3, AHI1, CSNK1D, H3C7, TENT4B, SLIT1, KRT81, ZNF541, PCDH11X, DDX19B, KIR3DL3, PXDNL, KLHL5, OR10A7, RALGDS, ARID5B, CLINT1, FCN3, FUT2, ZFYVE26, PRPF19, ZNF776, BCORL1, TNN, USP28, E2F8, DDX59, OLAH, GRK6, PIP5K1B, RAB3GAP1, PCDH1, ATP2A2, LMNA, LILRB4, IPO9, LRATD2, HTT, VEZF1, PDZD4, EIF4E3, GLP2R, GFAP, ANPEP, RANBP3, SCAPER, LRTM3, MDN1, MLF2, KCNJ9, RFX4, WDR53, CC2D2A, SURF2, TPTE, ATF7IP2, MTMR3, IFIT1, ANK2, SLC7A3, ADGRV1, MED16, OR51L1, CCDC198, CCDC154, FBN1, CPPED1, AXIN2, GH2, ZFP28, RAPGEF1, FREM2, MDGA2, APOH, ACTB, CRELD1, WDHD1, ENKUR, LMO7, TCAF2, XRRA1, MYO1G, PIK3CA, FOXP4, UBE4A, UNC5A, DIDO1, EME1, TAGLN3, CFAP58, MAST1, LIMD1, RBM19, CD6, GEMIN5, CCDC40, MYOM1, SFSWAP, KDM5C, GYS1, FAM117B, SPCS1, LMX1A, DAW1, WDR48, OR4K1, COL9A1, CYB5R5, WDR55, MAPKBP1, PHYHIPL, NOD1, PPCS, FAM131A, AP3D1, MAP3K12, CR2, CFAP46, RABGGTA, SLC16A1, TGFBR1, RAB3IL1, TSPYL5, TMC5, FAM107A, INTU, PTPN23, LRFN4, REC8, SPRYD4, KRI1, RNF182, DUSP15, ZC3H13, CCDC42, NBPF20, CLASP1, ELMO1, TRIP6, PHLDA1, FANCE, USF3, TSPAN4, XIRP2, WIPF1, FCRL1, SLC35B1, KANK1, RALGAPA1, ADCY5, TAS1R2, ABCA7, LAMC3, IRF9, DICER1, GCNT4, YLPM1, PHKA2, BCL11B, ATG2B, BCO1, SNX5, TSHZ3, SLC60A2, GAS2L2, TP53, AMFR, RSKR, RBM4, ZNF461, HTR1B, PCDH10, MTCH1, ADAMTS12, NOL12, EML4, BIN3, ASCL4, GLUD2, RANBP9, MUC20, SLC2A5, PMS1, ABCA13, CD44, MAGI1, FOCAD, FOXO1, PWWP2B, HMCN1, RAI14, DNAH2, ACAT2, ADGRG7, LAMC1, ETV3, DIPK2B, ST3GAL1, SCUBE3, CPD, KCP, CEACAM3, REXO4, GJA1, ZNF449, MLC1, DPYSL2, SEC16A, PIK3C3, PCDHA10, ZFP91, PIGT, CYP19A1, AP3B1, KRTAP10-7, ZFX, PRKCG, PHF20L1, LIMA1, RP1L1, NUDCD1, ERICH3, CIITA, MCM8, F7, ZSCAN23, PPARGC1B, NIPAL4, TOMM40, CBFA2T3, CEP295, VPS13B, ABI3, CNOT12, DLGAP4, DPH2, SMARCC1, MS4A10, NFKBIE, AGO2, PCID2, MCTP1, KCNA5, ST6GALNAC2, EP300, DOK2, HOMEZ, ZNF791, NKAPD1, SEC31A, NDST2, PPIC, URGCP, NIBAN2, ETV5, SSC4D, IFITM3, CHD9, CNGB3, COLEC12, CHD7, CD84, KCNMA1, ACTN2, TRIM56, NEB, EIF3D, H2AC25, TTBK2, MYOC, RANBP17, TRA2B, NR1D1, SLC30A10, ZNF747, IRGC, DUOXA2, SP4, ZNF324, PAPSS2, SCN11A, ICAM1, ZGLP1, TNIP2, ZNF671, HRH1, COL23A1, DNAJC13, NR2C2, BMS1, TACC2, ARFGEF3, AUH, PRSS57, RAP1GAP, RYR3, SLC30A4, LRPAP1, PNPLA5, LAMP5, VCAM1, MYH2, MTO1, RAPGEF3, KRTAP13-2, OFD1, SACS, GNPDA2, RTN4R, TEX13D, CXXC1, DNAH7, HAPSTR1, NAA15, POLR3GL, XPOT, CRHBP, ADCY1, C20orf203, ZNF841, ARHGEF17, NHLRC1, FGFR3, DMD, LRP5, AP2A1, ABCA4, ATP7B, TPD52, SHROOM4, PRMT7, CTCFL, SLC6A5, GPR52, TERT, FAM135A, FEM1A, DIPK2A, RPS6KL1, OR4C46, SCAF1, PDHX, CCDC88C, ZNF625, COP1, HNRNPCL2, MAGEB1, CHAF1B, TRIM71, FRMD5, UPF3A, TBP, PCDHGB1, CHEK2, POLL, SLC16A10, XYLT2, SEPTIN9, VWA3A, WDR26, HECTD4, TFB2M, SEMA4B, ADD1, LIN54, ZSWIM8, PTPRT, INSL5, PLEKHB2, NYAP1, DONSON, HYDIN, AVPI1, MR1, BCL9L, PCSK9, NAGLU, WNT10A, C12orf56, KLHL28, OC90, RB1, PLTP, EFCAB12, KBTBD7, ERICH6B, OGDHL, CREBBP, CENPH, PDCD7, MRFAP1, SCYL3, SIRT5, RTN4RL1, DLD, TPCN2, ADAMTS3, SRRM2, NMUR1, TSC22D3, TSG101, TOLLIP, ID4, KRT33A, KCNG1, SIGLEC12, TAS1R1, DCP2, ANKS1A, PRR35, HIVEP1, MIPOL1, MEGF6, ADRA1D, CIDEB, CDH6, LAMA3, NBEA, DCLRE1A, OAS2, PROB1, PRMT1, SNTG2, CDCA8, LETMD1, CCHCR1, PTGES2, PTPRD, RSPRY1, PRLHR, IP6K3, SOCS3, ALPG, RERE, KIF13A, ZNF85, C6orf132, NKPD1, DPF3, SSX7, SERPINB2, GBF1, VGLL2, MATR3, STK32B, PCK2, CTNNA2, KMT2A, PXDN, GABRA1, PRSS53, LMF2, UMODL1, FAM114A2, TSPAN15, GPRC5B, CSGALNACT1, WDR7, DNAH3, DPRX, EHMT1, LRRC69, KLK7, ZSCAN5A, INAVA, ITGB4, CADM1, LUC7L, KIF26B, CRBN, URB1, ZDHHC8, H1-8, IL32, IFT52, CCT5, CDYL, LRTOMT, NAP1L3, DLGAP2, ERC2, VWA3B, MYH3, ZKSCAN1, CARM1, IER5L, OPRM1, DCUN1D5, SETD2, MAP3K14, CHADL, TECTB, PKD1L2, RECQL, PTDSS2, TUBB4A, ALG1, HGD, SI, CSMD1, TMEM63C, SOCS6, EIF2AK2, PCDHGC3, CHRNB4, SPECC1, ATP1A3, ZFP69, PPP2R3A, RIOK3, EIF2B4, KBTBD2, HJURP, ZEB2, EIF4G2, TNFAIP3, NADSYN1, ZNF618, NLGN4X, ZRANB3, CUL1, CRYBG3, HCFC2, VWA5A, MZT2B, RYR2, MYH7B, AKAP12, SVEP1, GDA, DOLK, NPAP1, ADCY3, EPB41L5, NRDE2, ACSL1, PHAX, TMEM169, TMEM132C, SPDYE4, NCAN, POMC, GJD4, SRCIN1, SCEL, PRDM13, TMEM63A, TMEM158, EGR2, TBC1D5, SAXO1, PRSS58, ZFAND2B, ZFYVE9, MYORG, HIPK2, SMG1, SPATA31C2, MEX3C, NDUFB8, WDR59, JAM3, KCNN1, F13B, CDC42BPB, GADD45B, RPTN, PBX3, UNC13C, OLFML2A, SPTA1, MMP1, KCNH7, DRC9, FMNL3, RIN1, MAPK15, ARHGAP32, ADD2, WIPI1, USP9Y, POLDIP3, PHYHD1, VCPIP1, GLB1, FGD3, CTBP2, CCDC190, GRAP, TIGD2, NLRP2, ECT2L, FUT3, ATP11A, ATN1, NALF1, TRPV4, CLCN4, TMEM132B, SHANK2, IGSF9, OR52B6, MIA3, NPTX2, PPP1R1B, KRT12, THNSL2, PCDH9, UGT1A5, ARSF, OR5M11, ANK1, MBOAT7, RCCD1, TMTC2, UBE3C, TSGA10, LENG8, A2ML1, MYO5C, LCN10, ZNF750, RBM15, ZNF124, PPP2R3C, ATP10B, TTBK1, ZNF134, TRIM51, POM121L12, SLC1A2, DENND3, MMP8, NEUROD6, MUC3A, H3C8, TRPM1, PKHD1, IDH1, ZNF727, ZNF30, HS3ST6, ZNF646, OSR2, SAMD14, PPM1E, MYO1C, ANK3, TBC1D4, USH2A, SBSN, SHISA2, TAGAP, PCDHB7, KDF1, MYH6, SIGLEC1, MEGF8, TENM3, STAC3, ZNF142, AP2S1, ALS2CL, CLASP2, OR4K17, PALLD, ZMYM3, DST, RBSN, MYH11, TMEM120B, UFD1, ABCA9, DRD3, PLCXD2, DIAPH1, BFAR, SERPINA1, CRACDL, RNF213, POLR1F, SAC3D1, ZFTA, PLEKHA3, NEFL, SS18L1, KDM3A, BMP8A, RESP18, CD22, CLDN17, NBN, TGFB2, PHF6, ILDR1, OR6V1, SMIM24, NFS1, EYA4, HERC2, TMEM87B, CCKBR, NACC1, KIF25, H1-5, ZNF169, MARCHF10, MYH9, LRRC4B, TTC22, TPMT, HMCN2, XAB2, VCF2, ZBTB18, DNAH6, ZNF620, OBP2A, RND2, CPLANE2, POTEC, ACO1, ASXL1, MGAT4B, XRCC1, NHSL2, RIMS3, CTNNA1, ARHGEF28, PRPF40B, ZBTB3, TAF10, ZNRF4, PTPRH, SLC18A2, SLC45A4, ZNF726, ZNF296, SLCO1B3, MARVELD2, DYRK3, HIC2, SOX11, TAGLN2, ZNFX1, STAT5B, RAB11FIP2, C17orf113, PP2D1, CENPB, CAVIN2, UVRAG, MAGEL2, NPPC, SLC4A2, ZMYND8, TRANK1, LRRC32, MLXIPL, STX3, H1-2, PHKB, CEP20, FREM3, RNF17, SPATA46, ERAP2, YWHAZ, MIA2, ATL2, IRAK2, ARHGEF15, RASGRP4, ZKSCAN8, TFEC, VWA2, SP100, PROS1, AKAP13, PVALB, DDIT4L, SMCO2, NRXN2, NCAPD2, EIF5B, PHF20, DNAI7, PTGIS, SV2A, POLR3D, FAM174C, TMEM125, PRR14L, IL4R, RGMB, NLRP11, RNFT1, EEF1D, UBP1, MAST3, JUP, MFSD6, MASP1, PPFIBP1, UBR5, YY1, TBXA2R, ZNF3, WDR45B, NUMA1, DNAH14, IGFBPL1, TFAP2A, MAGEC3, TTI1, EMCN, RNF40, GAL3ST2, USP39, CTNND2, LOXL2, ZNF280B, NTN3, CLK1, FOXI3, CARNMT1, RRM2, ADCY9, MMP25, HMGXB4, CACNG3, RBBP8, PAXBP1, TJP3, ETS2, KDM6A, CREB3L1, NCKAP1L, CEMIP2, MARK1, SLC35F6, PER2, DSP, GGT1, ANKRD13C, POTEE, PPFIA1, NEK4, DNAJC21, KIF16B, PNMA8A, MATCAP2, MYBPC2, TOPORS, STAT3, OR10X1, PRSS8, TJP1, TAS1R3, KLHL27, CMIP, KCNB2, ZNF273, RETREG1, MARCHF6, FOXL1, PRDM7, WDFY3, SNX19, TRIM58, UTRN, SATB2, TMPO, ADCY8, PKN2, LRP1, RASSF7, WDR87, APOBEC3A, MAF, GOLGA6L4, GAA, OR4D11, CD40, FBXW10, OTOG, POLR2E, KIF24, KCNJ3, SIPA1L1, ASB15, ST3GAL2, SERBP1, EMG1, SMYD5, ARHGAP44, OR4E2, SLC35H1, TRAFD1, ELF2, HSD17B1, COMMD5, EGFLAM, SMC2, USP36, THAP12, R3HDM1, TIMM22, PLEC, INTS8, ZNF224, MIX23, CTCF, SV2C, SOWAHC, CPA1, SP110, SH2D7, GDPD5, NF2, PLAC9, FHOD3, SETDB1, MT1A, TAS2R9, PCDHB14, PLCB4, LRRC4C, FOXN2, TGFA, TNK2, BAD, PHACTR1, CORO1C, TSPAN11, NOS1AP, ZSCAN1, RSL1D1, ACAP1, NCOR2, FAT1, KRT40, FOXL2, IGSF11, GATA4, CCR3, ARHGAP15, CNTNAP4, NALCN, KRT13, RHOF, STT3B, PSEN2, FIGN, CHGB, MPRIP, SNX3, AMTN, CBR3, XKR8, DDX46, GRK7, FRK, HMX2, AMOT, DSE, UBTF, STXBP5, HELT, MAX, HGF, ATP1A4, CACNA1G, CDC7, EXOC6B, GPR108, SACK1H, GAS7, CNTROB, SPRED2, PDE1C, ZFP36L2, ANO4, CEP250, GOLGB1, JAG2, ZNF785, ZNF521, INSL3, HOXC13, C1orf94, SACK1E, COL4A3, BRINP3, NFAT5, NBEAL1, PPP2R5A, CACNA1D, ACAP3, HBD, PTPRN2, PANK2, MROH2B, TMEM253, RAB11FIP5, IRS1, LRFN5, MATN4, SPOCD1, SNW1, TNS3, COQ8A, LPAR5, SCAF4, MSC, TACC1, HUWE1, PRKAG1, SIL1, VPS13D, SOX2, NLRC4, AP2A2, ASAP1, SPRY4, EXOG, FUBP3, GTF2B, ANKRD36C, TOX3, PASK, TRAPPC6A, E2F2, MYOM3, RLN2, RGPD4, EFCAB3, CCDC127, PCNX2, FNDC3B, ZC2HC1B, FLNA, TTC28, MFAP1, CCNB3, TTLL12, CHRNA4, ABLIM2, CDH23, ZNF571, FOXM1, SCN8A, DPP10, RIPOR1, ZNF652, PHACTR3, RFLNA, ZNF875, PEAR1, RELN, NAXD, MTOR, MIGA2, TBC1D10A, BPI, DOP1B, ELOA2, DET1, KLC2, HOXC8, CACNA1F, IKZF2, MTG2, ARID3C, RMDN3, OR2D2, PTPRS, ARMCX5, ZNF501, CFAP210, MARCKS, CKMT2, SELENOV, KRT14, BSX, OPTN, OBSL1, GALNT15, MAB21L1, TERF2IP, VWA5B2, HEXA, THAP3, SGPP1, DBX2, ZFP2, ZNF462, MUC12, ARID2, EFCC1, PRR23B, ECE2, CNTN4, RASA3, TLK1, PCDHGA3, CAND2, LIMS2, PPM1L, BAHCC1, BAZ2A, NUP62, PPP3CB, ISLR, DUSP26, PITPNM3, KIF7, BAHD1, ASB17, CCDC88A, EMILIN1, IFNL2, SLC36A3, SPRY2, RAPGEF6, AEBP1, KALRN, IGDCC3, ZNF626, C1orf174, ARFGEF1, NFIB, DTX3L, MAP3K3, AGBL2, TSLIG3A, PCDHB4, SPTBN5, PGBD2, RBM48, ATAD2, SYTL1, RPS14, RBM6, DEK, SYT17, KCNK17, PPWD1, BMPER, USP20, PCLO, CTU2, AARS2, DPH7, KIF1B, SCN1A, FBXO6, MARCHF4, NRROS, NOTCH1, COL5A2, SLC45A2, FAM186A, TNRC18, KRTAP10-5, GBA2, ACACB, TCEAL1, RASSF8, IFIT2, OR2T6, PKD1, KCNJ8, STAG3, SHPK, DHCR7, DOCK9, XBP1, ESRP2, HEATR6, CDH24, ADGRA2, TMEM101, AGO3, SP6, TREH, BPTF, ABCB1, NAT10, UNC5D, ARNT2, ADAMTS9, PBRM1, FGFR2, WASF1, ZNF497, EPC1, UGGT1, ATP9A, TIMM50, TBL1XR1, MAP1S, TRAPPC10, OR8B4, NCOA1, UNKL, TCF25, FLRT3, POMT2, USP15, LTBP1, PRDM16, FSIP2, PARP10, SRGAP1, STAT1, HAO1, ATP6V0A1, IL31RA, GRM2, LBHD1, CALD1, PLEKHG2, HECTD1, OR13A1, XCR1, IQCN, RBFA, NYNRIN, RNF25, BMX, AHNAK, LRRIQ1, AMER2, HRH4, GIPC1, PPDPFL, PROKR1, CLIC5, ZNF467, TOP2A, PDIA4, TTPA, JMY, IFT140, MGAT5, DCHS2, KCNQ3, DSC2, TPK1, PGM2L1, CORO6, TAF1L, MTA2, MAPRE2, LOC728392, TANGO6, SYNE1, S1PR3, SULF2, CLYBL, AGAP2, SLC6A17, POLD1, PCDHA8, INPPL1, TWNK, NRG2, KDM2A, SYT2, IFNK, GPATCH8, SNAPC4, MINK1, ZNF408, SPG11, NXPE1, COG2, PTPN14, EFCAB14, PKP3, KBTBD13, HELZ2, KRTAP10-4, ADAMTS6, PNMA8B, MED1, TBC1D17, HGS, MAPK8IP2, PHF21A, PSMB11, TMEM161B, LAMA5, SYNPO, CEACAM8, LUZP1, RPL24, ZMAT2, ATP8A2, COL20A1, OR4X2, FAT3, PRKCI, BLK, GPR85, CYFIP1, MLLT6, PIGR, SMLR1, ARL4A, KRTAP10-1, CACNB2, PI4KA, DMXL1, LMO3, STARD3NL, HOXC12, SIGLEC15, ABCC8, MREG, TMEM94, UBE2Q1, FMN2, RNPEP, HERC1, CYP2B6, MAP4K2, HSPA9, PRTN3, KCTD19, FBXL7, SLC7A1, SPMIP6, IL16, TPBGL, BCL6, TENM4, RBP2, ZC3HAV1, GHDC, GPRIN2, MPDZ, UST, FBXO40, ARHGEF40, ZBTB7C, KRTAP13-1, ATRX, PLXNA3, ZSCAN18, RFPL4A, ATP6V1H, ZNF623, PRPF40A, TMEM71, ANKLE1, RAC1, OSGEPL1, PCDHA1, PLCE1, BASP1, SON, CRPPA, PCDHA3, CALU, MED24, SEMA6A, PTPRB, CCDC88B, ERI2, COG8, TM9SF1, PRRC2B, E2F3, WNT5A, DNASE1L2, FAM120A, BMAL1, CPNE6, NFIX, MPZ, EP400, SIN3B, MYO5B, PCDHGA11, DNAH11, EBF1, COQ4, TRPM6, MRPL41, CCNL2, LMNB2, KRT76, C19orf47, ARIH1, TMEM131, OR8G5, MMP14, ANO1, LRP1B, PDP1, PAPOLA, DDX18, PHRF1, ADGRF3, NES, SEPTIN5, CASP8, MICALL1, C10orf71, STK11IP, OR2A5, ATG9B, CASS4, EDN2, SETD1B, SPTBN1, ZNF574, PRL, TPM2, ZNF697, PALB2, TRAF4, DSCAML1, ANKMY1, IGFN1, CARNS1, ERF, TMEM42, ZNF469, SLC28A1, JPT2, USP54, KPNA4, FCGBP, SALL2, C9orf43, FAM217A, ZP3, NME1, PRG3, EPHB1, INHBB, OR10G9, ADNP, TAS2R1, SYT6, PCDHB2, SCN3A, CAPN3, KANSL1, FASN, APOB, PACSIN1, TBC1D31, BNC1, CDC45, PTH2R, MOCS3, ZDHHC24, PPP1R15A, LYSMD1, GRHL3, C1QTNF9B, TEX9, CARD10, DOC2A, GALNT17, MCOLN2, ASPSCR1, PRKN, LTBP2, COL12A1, LOXHD1, OCIAD1, CHMP1A, GRIK4, AJUBA, UHMK1, TMEM63B, KRTAP10-2, COL3A1, CYP11B1, PSMG2, ZIC5, UBR4, PHLDB3, PTGR3, THSD7A, CACNA2D3, SULT1A1, ID1, RPUSD1, LARGE1, LIPE, PGBD1, TNKS, CEP72, KCNK18, REP15, CASP9, F8, KRT24, MBNL2, RYR1, CES1, KRR1, STK36, CCDC8, CNTNAP1, TBC1D10C, COL6A6, OR5B12, GRIP2, CFAP44, DNER, ZSWIM6, POLE, RGS9BP, COL6A1, PRAME, ZC3H12D, SHISA5, POC1A, ARID3B, SRCAP, PKDREJ, TTC12, SCML4, ZMYM6, TJP2, SCN5A, MOGAT3, GJC3, SRRM1, FYCO1, CDKN2A, CUL7, PCDH20, SALL1, DLG2, TRIM52, PIEZO2, CCDC141, ARMC10, KPRP, ADAMTS16, CYP26B1, HUNK, ARF5, OR6C70, TRAF5, SAMHD1, SPATA7, PROM2, CNOT1, BAIAP3, CCAR1, INTS3, TLDC2, CBL, ABCG2, SPNS3, RASSF5, SBNO2, KLHDC7A, YTHDF2, GMIP, TUBA1A, SLC9D1, BTBD9, KMT2B, ALMS1, PCSK5, SPOCK1, GABRG1, IKBKB, PALD1, KIF21A, OR5W2, TTC21B, SPATA6, PTPN13, NUP210, REEP2, IRX6, DRC2, TMTC4, FGD6, PRKDC, GIGYF2, SLC25A48, SH3BP4, HRAS, BRWD1, THYN1, SYNPO2L, ANKIB1, SPEG, CIMAP1B, CEP290, EFL1, HIP1, MYBBP1A, EML3, NCKAP5, GFOD2, COL14A1, SESN2, ST3GAL4, IHH, CFAP221, GAS2L3, PTGES, THBS4, ZCCHC7, RIPOR3, FAM169A, HTR3C, RSU1, RFX6, RCAN1, OTUD7B, TLL1, TTN, MYO19, GRIA4, OR7G2, ZNF257, KRT5, ELFN1, DNAJB5, PLIN2, PTGER1, MAPK8IP1, RYBP, CELA3B, DOCK8, TSPOAP1, AVPR2, SLC35A3, PITHD1, PARVB, C2orf66, RINT1, DGKD, PFKP, NPC1, PLCG1, PRADC1, MRPL10, SEMG1, CDC37, MORC1, ZFP41, IFT56, TMEM215, FAM86B2, MPP4, NFE2L2, FILIP1L, ZNF777, SURF1, SIPA1L3, SHB, TMEM132D, CTNND1, SH3D19, EEF2K, CYB561, NOTCH3, ZFPM2, ABCA8, NCAPG2, SGSM1, TUT1, GALR1, MAPK1, CDK8, ESPN, LPCAT3, PIEZO1, LZTR1, FNBP4, PLXDC2, ZHX2, RGS11, C7orf57, GMEB2, IGSF9B, ZNF804A, CNPY2, OR2L2, ICAM4, TCP1, NANOS1, KDSR, TPPP3, PIK3CG, NIN, CNTN5, ZNF236, HTRA4, FRMPD3, OBSCN, GBP7, COL4A4, C1orf35, ZNF383, ZC3H7A, PSD, ANKRD11, ZNF526, CARD9, CHD8, TNRC6A, COL6A2, BIRC5, ARK2N, TADA2B, ZFP62, C2CD2L, NPFFR2, LACC1, CDH11, SLC27A1, TCF3, SFMBT2, MYH10, MARF1, TRIM25, SLC35E4, NQO1, OR2T12, CLK2, TRIM72, CCN3, SELP, BEND4, KIF3B, GPR15LG, SALL4, DISP1, OR5L1, C4BPA, EPHB3, SMC1B, TCERG1, PPP1CB, JAKMIP1, SLC3A2, PRSS12, IL1A, ZNF831, AWAT2, SPATS2, AFDN, APEH, ADGRL3, STIL, ADGRL4, NUP214, EHD4, KLHL22, SCN2A, RIN2, IKBIP, AP3B2, KLF6, PLEKHA7, ALAD, LAMA2, SPOP, VWA5B1, SLC4A3, PAFAH1B1, THBS1, TMEM175, ACTN1, RNF217, MALRD1, PXN, MICAL1, SUPT3H, TOX, SCN7A, PDE10A, CSMD3, RAD50, CYP1A2, PSPC1, FAM193B, EXOC8, TMEM40, MPL, ARSD, MOGAT2, MOB3C, KRT39, BRAF, NEXMIF, NR1H2, COG1, FBLN5, ASXL3, KIF5A, KRT38, GLI2, NUAK2, CD1D, EPS8L2, NOL4, ANAPC5, TFCP2L1, CHRNA1, PCDHGA2, MTRF1L, ARSL, GOLGA3, USP40, PCDHGA7, SLC8A1, PPP1R37, PTEN, MUC16, UBC, DCTN1, GPRIN1, BCL9, SCGB1A1, DOT1L, CDCA5, SARM1, TM9SF3, PNN, KIAA1614, TECPR2, MAP3K4, CCL22, ANKZF1, MAB21L2, MEGF10, SLC39A8, DCC, GJB7, USH1G, RTEL1, MACROH2A2, THBD, GPR37, RIPPLY3, ZNF578, STING1, RLIM, ITIH5, PSMB7, DCBLD1, GALNTL6, HSPA2, MEI1, DHX37, COL1A2, IER5, CACNA1A, KIF9, SCG2, SLC25A33, COL25A1, KMT2C, FBXW7, ITPR2, RPA1, IFNLR1, FDFT1, BFSP2, ATXN7, RRAS2, CNKSR2, CYP11B2, MACO1, IL17RE, ABI3BP, KIRREL3, HEG1, ROCK1, LPA, ERN1, NIBAN3, PML, LMTK1, SGO2, PEX3, FCRL3, EWSR1, AGGF1, INTS13, WHAMM, C3, ITK, RELA, SMAD9, SAMD11, POU3F2, TOR4A, LRRC8B, MYNN, TRPS1, TRIM67, PSMG1, SLC22A24, DRGX, DMRTA1, ASH1L, FLG, THOC2, SH2B1, CLK3, ARHGAP4, ROBO1, GPR179, CETP, IRF2BP1, ATP10D, PCDHAC1, FANCI, VAV2, QPCT, APAF1, ARHGAP20, SLC8A3, CFAP74, SLC2A1, JAKMIP3, SPATA31D1, SERINC2, TMEM132E, TTYH3, PPM1G, CACNG5, EPHX3, TNFSF13B, SLC7A2, EYA3, ZFYVE1, AGBL5, IGF1R, SFPQ, FBLN2, OR2T1, ZNF683, PCDHGA6, SH3PXD2A, SLC6A16, CCDC33, CD1B, HESX1, DCAF5, SLC34A2, CD163, DYNC1H1, EPB41L3, FOXJ3, BANF1, MGAM, SPIDR, KIAA2012, C5, PAK5, TMX4, MYBPC3, GCN1, SOWAHB, TFRC, TESK2, AIRIM, SZT2, NLRP7, MLX, FNDC10, TMPRSS7, FLT4, CCDC62, SLC68A1, SNED1, CMYA5, ZNF79, MMP19, SAAL1, WRAP53, PCDHGA4, AMZ1, ATP11C, CASR, STON1-GTF2A1L, IQGAP2, ADAMTS19, MYO9B, CCDC7, DPP9, TMTC3, ATP8B4, SLIT3, PTPN6, TXNDC15, PCOLCE2, PRUNE2, KLB, EPHA5, CAMK4, TLE4, GARIN1B, POFUT4, ZNF436, WASHC4, PIAS1, PKLR, MXI1, RFX7, CYRIB, TFIP11, ZIC4, KRTAP10-6, JPT1, RD3, PRG2, ELAVL1, WAC, RUNX1, TBK1, ZNHIT6, CIT, SNAI2, YARS2, OTUD6A, BICRA, TNNI3K, TGFB1I1, NOP56, RBM28, KMT2D, CYBA, STXBP2, ZNRF1, PHLDB2, MAGEB6, BBS2, ZNF608, TAF6L, KEAP1, NSD1, ADAMTSL4, ZNF318, EML2, AP3S1, CRTC1, EIF4ENIF1, JAG1, SLC25A24, GREB1, CABLES2, GMFG, CFAP47, DDX51, SLC35G5, SLCO1C1, ARHGAP23, KCNK5, SNX13, TRAPPC9, ZNF43, LRRC23, YBX2, ATP6V0A4, MAPK7, WDPCP, GALNT7, CYP4A11, CIRSR, PCDHB9, BCAT2, TCHH, CR1L, AOC2, GNA11, ZDHHC5, MUC6, NHLH1, VIL1, DBNL, ANKRD30B, CCDC80, CATSPER1, LPAR6, FOXK2, MAN1B1, YOD1, PKP4, SH3TC2, ZNF423, RAB44, WDR6, TUBA8, GSN, ATAD5, SHISA7, REM2, CHIT1, FOXR1, SLC38A8, SORBS1, CYP7A1, CLUH, PALM, RTL1, JAGN1, VSIG10L, MUC19, PCDHB10, PSMC3, TRIM62, ZNF512, RSPH6A, XYLB, DCHS1, LHFPL4, BMP6, ATOSB, ADAMTSL1, PRR23C, NAV2, SLCO1B1, TSC1, H3C4, MARCHF8, AQR, LILRA2, LHX6, CNGA4, RARS2, SPATS2L, EPB42, RGL4, TGM5, KCNC1, UNC80, SERINC5, MC1R, TTC9B, DSCAM, AFM, SEZ6L2, ARID1A, MAP2, PJVK, PAPPA2, TBC1D9B, ZNF35, TAOK2, SULT1C3, TNRC6B, NBEAL2, TUFM, RBM5, SPATA31F1, NDUFA6, TULP4, CLCA2, BCR, NOX4, CELF6, THUMPD2, MPC1L, CSMD2, RUNX1T1, ICE1, NDST3, GCSH, WDR11, PSMD6, HDAC9, MAP1B, BAG3, ATM, MAML3, GPATCH3, ALDH1A3, CCDC120, ZKSCAN5, ETV6, RGS20, TTLL4, LZTS2, TRIR, ZFHX4, EFR3A, HAPLN4, DLG3, NFXL1, DGKZ, LILRA5, NCOA6, COPS7A, FOSL2, GID8, WFDC2, SDK2, PPP1R14C, CTIF, SUSD5, UBQLN3, TBL2, IRAG1, ROBO2, GNAL, ZNF248, LRRTM3, SPATA25, MUC5AC, NACAD, SYNGR3, ARHGAP18, TANC2, DIAPH3, CADM2, MAP3K8, SERPINC1, SYNM, ZBED3, HES7, OTOA, TECTA, HLA-B, SAFB, DNAH10, BLTP1, ZNF707, SAMTOR, PTMA, SMARCA4, TBC1D1, SCIN, SLC16A13, CXorf66, SYNE2, DAAM2, EIF4G3, ZPR1, GLT8D2, GIT2, SLC1A5, SHROOM3, WNT1, ELAPOR2, ZFHX3, PODNL1, CNTFR, STAB1, SNTG1, ERBB2, SCNN1D, INHBA, DDX41, ANO5, SHD, NSMF, MKRN1, TUBA4A, KIF11, SLFN5, CCRL2, SKAP1, TMED4, TNFRSF10D, PROC, ZNF516, AFAP1L1, EPS8, TTK, RELL2, TRIP12, SUV39H2, FMNL2, FGA, DCLRE1B, FUT4, CHRNA5, PSEN1, PDCD1, H2AC16, ID3, KLF2, PTCD1, SGF29, CALY, HOMER2, BOK, NUP98, SIM2, ZNF576, ZNF701, COL1A1, TTLL9, FBXO38, EIF1AD, TRMT61B, GLRX2, RAVER1, DEPDC4, MAPK6, OR6M1, DNAH9, IGF2BP1, TGFBR2, ITPRIP, LRP8, PCDH15, CLMN, COL6A3, HDLBP, SHQ1, GUCY1B1, UBA2, USP43, TMC3, FER1L6, CROCC, HTR4, SLC12A8, ADAM21, GNB1, GNS, KCTD9, SNTB2, PRSS50, TMEM62, WDFY4, NETO1, LBP, ARPC1A, SLC19A1, WDR81, SORCS2, ZDBF2, METRNL, CHD2, TTC7B, HSPG2, ITPR3
Column: Table_2.xlsx-Sheet_1-Hugo_Symbol
Caption: Click here for additional data file

Paper: PMC8207884
